Paper: PMC11208145
Gene lists read by software from the paper's tables and supplementary files (Rummagene). Names were converted to human gene symbols, whatever the organism studied; row order is not kept.

Column: 41586_2024_7509_MOESM1_ESM.pdf-11-Unnamed_3
Genes (7): TMEM258, MAP3K4, ARID5B, FADS2, CNTNAP2, AGPAT4, STAU2

Column: 41586_2024_7509_MOESM1_ESM.pdf-105-Unnamed_0
Genes (9): EPS8L3, USP24, PDE4D, FBXL17, ABCB11, RFTN2, ARL15, NOTCH4, NBEAL1

Column: 41586_2024_7509_MOESM1_ESM.pdf-105-Unnamed_1
Genes (7): PDE4D, NOTCH4, XK, FBXL17, NSUN2, RFTN2, ARL15

Column: 41586_2024_7509_MOESM1_ESM.pdf-107-SEMA3C
Genes (5): ADRB3, FAIM2, PCSK7, TCF7L2, SIK3
